Paper: PMC6425003
Gene lists read by software from the paper's tables and supplementary files (Rummagene). Names were converted to human gene symbols, whatever the organism studied; row order is not kept.

Column: 41467_2019_9209_MOESM11_ESM.xlsx-Sheet1-Unnamed_5
Caption: We examined alleles related to phenotypic traits in the ancient genomes (Supplementary Data **7**)  Supplementary Data 7
Genes (15): ABO APBA2 ASIP ATP2B4 EDAR G6PD GRM5 HBB HERC2 LCT MC1R OCA2 SLC24A5 SLC45A2 TYR
